Paper: PMC11065933
Source: Rummagene, which extracts columns of genes from supplementary tables. Genes are given as human symbols even where the study used another organism, and not in the table's order.

Column: 10653_2024_Article_1963.nxml-Table_2-Unnamed_0
Genes (5): CD6, CD80, ENPP3, NDUFA2, PLEKHM1
